Paper: PMC13542191
Gene lists read by software from the paper's tables and supplementary files (Rummagene). Names were converted to human gene symbols, whatever the organism studied; row order is not kept.

Column: v1.xml-Table_1-Marker_protein
Genes (31): CHGA, CD34, UCP1, CSPG4, MYH4, MYL2, FOXP3, MSLN, PAX7, MBP, SMN1, SCX, PDGFRA, MYH2, GPR149, CD9, RBFOX3, CA4, SOX9, TH, ESRRB, MYH1, LYVE1, MYH3, SDC1, PLVAP, PVALB, PLIN1, CD8A, MYH7, KIT
